Paper: PMC8379356
Gene lists read by software from the paper's tables and supplementary files (Rummagene). Names were converted to human gene symbols, whatever the organism studied; row order is not kept.

Column: mmc1.docx-0-Target_gene
Caption: Multimedia component 1
Genes (7): GAPDH EFNB2 IGF2 CD34 CXCR4 KDR DLL4
